Source: Rummagene, which extracts columns of genes from supplementary tables. Genes are given as human symbols even where the study used another organism, and not in the table's order.

Genes (6): ACSL4 ATF6 EIF2AK3 ERN1 GPX4 HSPA5
Column: mmc1.docx-0-Protein

Paper: PMC12167070
